Paper: PMC10859687
Gene lists read by software from the paper's tables and supplementary files (Rummagene). Names were converted to human gene symbols, whatever the organism studied; row order is not kept.

Column: table_s1_bbae023.xlsx-Table_S1-Table_S1-1_All_of_the_genes_included_in_the_RiboSis_gene_set
Genes (62): BOP1, BUD23, C1D, DDX10, DDX11, DDX17, DDX3X, DDX52, DHX30, DIS3, DKC1, EBNA1BP2, EMG1, ERAL1, ERCC2, ERI2, EXOSC6, EXOSC8, FASTKD2, FBL, FTSJ3, GTF3C6, HELQ, KRR1, LSM6, LTO1, MALSU1, MDN1, METTL15, MPHOSPH10, MPHOSPH6, MRPL10, MTERF4, MYBBP1A, NOP56, NOP9, NPM3, NSA2, NUDT16, PIH1D2, POLR1G, POP4, POP7, PWP1, RCL1, RPL10L, RPL35, RPP30, RPP38, RPP40, RPUSD1, RRS1, SAMTOR, SPIN1, SRFBP1, TBL3, TSR3, UTP14A, WDR3, WDR36, XPO1, XRN2

Column: table_s1_bbae023.xlsx-Table_S1-Unnamed_1
Genes (67): AATF, ABT1, ANG, BOP1, BRF1, CAVIN1, DCAF13, DDX51, DIMT1, DKC1, DROSHA, EIF6, ERAL1, EXOSC2, EXOSC7, FBL, FBLL1, FRG1, GLUL, GNL2, GTF2H5, GTF3A, GTPBP4, ISG20, MDN1, METTL15, METTL5, MRM2, MRPL22, MTERF3, MTG2, MTOR, MTREX, NGDN, NOB1, NOC2L, NOL11, NOP2, NOP53, NOP9, NPM1, NSUN4, PDCD11, PELP1, PES1, RBIS, RPL10A, RPL7L1, RPS27L, RPSA, RPUSD2, RPUSD3, RRP12, RRP1B, RRP7A, RRP8, RRS1, RSL1D1, SAMTOR, SENP3, SNU13, UTP20, UTP25, VCX, WDR43, ZCCHC4, ZNF658

Column: table_s1_bbae023.xlsx-Table_S1-Unnamed_2
Genes (73): ABT1, BRIX1, DDX28, DDX47, DDX49, DDX56, DHX29, DIMT1, ESF1, EXOSC1, EXOSC10, EXOSC3, EXOSC4, EXOSC9, FBLL1, FCF1, GAR1, GEMIN4, GNL3L, GTF3C1, GTF3C2, HEATR1, HEATR3, MARS1, METTL25B, METTL5, MRM2, MRPL20, MRPS2, MRPS7, MRTO4, MTERF3, NIP7, NLE1, NMD3, NOB1, NOL8, NOP16, NOP2, NOP53, NOP58, NPM1, NSUN4, NUCLEOLIN, NUP88, NVL, PA2G4, PAK1IP1, PIH1D1, PIN4, POP5, RIOK2, RPL26L1, RPP25, RPS27L, RPUSD3, RRP15, RSL24D1, SBDS, SIRT7, TEX10, TFB1M, TRMT112, TRMT61B, UTP11, UTP18, UTP20, WBP11, WDR55, WDR74, YBEY, ZCCHC4, ZNHIT6

Column: table_s1_bbae023.xlsx-Table_S1-Unnamed_3
Genes (69): ABCE1, BRIX1, CHD7, DDX27, DDX28, DHX37, EXOSC10, EXOSC5, GAR1, IMP3, IPPK, LSG1, LYAR, MACROH2A2, METTL25B, MRM3, NAT10, NHP2, NMD3, NOP10, NOP2, NSUN5, PIH1D1, POLR1E, PPAN, PRKDC, PTEN, PWP2, RAN, REXO4, RIOK2, RNASEL, RPL10, RPL11, RPL23A, RPL24, RPL26, RPL27, RPL3, RPL35A, RPL38, RPL3L, RPL5, RPL6, RPL7, RPL7A, RPLP0, RPS10, RPS15, RPS2, RPS21, RPS5, RPS6, RPS7, RPS8, RPS9, SDAD1, SHQ1, SMARCA4, TFB1M, THUMPD1, TRMT112, TRMT61B, TSR1, USP36, UTP3, UTP6, WDR12, WDR18

Column: table_s1_bbae023.xlsx-Table_S1-Unnamed_4
Genes (71): BYSL, C1QBP, CUL4A, CUL4B, DDX31, DDX54, EFL1, EIF2A, ERI3, ISG20L2, KRI1, LAS1L, LTV1, MAK16, METTL16, METTL17, MPV17L2, MRM1, MRPL1, MRPL36, MRPS11, NAT10, NHP2, NIFK, NOC4L, NOL10, NOL6, NOL9, NOM1, NOP10, NSUN3, NSUN5, POLR1B, RBFA, RIOK1, RIOX2, RPF1, RPF2, RPL24, RPL38, RPLP0, RPS10, RPS14, RPS15, RPS16, RPS17, RPS19, RPS21, RPS24, RPS25, RPS27, RPS28, RPS5, RPUSD4, SDAD1, SMARCB1, SURF6, SUV39H1, TCOF1, TENT4B, TFB2M, THUMPD1, TP53, TRAF7, TSC1, UTP15, UTP23, UTP4, WDR75, XPO1, XRCC5

Column: table_s1_bbae023.xlsx-Table_S1-Unnamed_5
Genes (66): ANG, BMS1, BRF1, C1QBP, CAVIN1, DDX11, DDX18, DDX21, EFL1, EIF2A, EIF4A3, ERI1, FDXACB1, GTF3C1, GTF3C2, GTF3C3, GTF3C4, GTF3C5, GTF3C6, GTPBP10, HELB, IMP4, IPPK, KAT2B, LTV1, MACROH2A1, MACROH2A2, MARS1, METTL16, MPV17L2, MRM1, MRPS11, MTOR, NAF1, NOLC1, NOP14, NUCLEOLIN, POLR1B, POLR1E, POLR1G, RAN, RIOK3, RPF2, RPL14, RPUSD4, RRP1, RRP36, RRP9, SART1, SLX9, SMARCA4, SMARCB1, SPIN1, TAF1B, TCOF1, TFB2M, TP53, TRAF7, TSR2, URB1, URB2, UTP14C, WDR46, XRCC5, ZNF622, ZNHIT3
